Paper: PMC10092869
Gene lists read by software from the paper's tables and supplementary files (Rummagene). Names were converted to human gene symbols, whatever the organism studied; row order is not kept.

Column: JEZ-339-112.nxml--Unnamed_0
Caption: characteristics differing significantly between sound bursts varied from one (see F9, Tables 1 and **2**)  Mean relative amplitude characteristics of bursts produced by fin A and fin B in female Trichopsis vittata (F1–F17)F1F2F3F4F5F6F7F8F9F10F11F12F13F14F15F16F17
Genes (10): F10, F12, F2, F8, F3, F11, F7, ATP5PF, F9, F5
